Gene lists read by software from the paper's tables and supplementary files (Rummagene). Names were converted to human gene symbols, whatever the organism studied; row order is not kept.

Genes (284): ABCG8 ACAP1 ACD ACTL6A ACTR3 AMBRA1 ANAPC2 ANXA11 APLP2 APOC1 APOE ARHGDIA ARL6IP4 ARMCX4 ATAD5 ATP6V1C1 ATP6V1E1 BACC1 BCAP31 BCL2L1 BDP1 BLVRB BMS1 BRF1 BRK1 BZW1 CAP1 CBFA2T3 CCDC86 CCND3 CCT2 CCT4 CCT6A CDC27 CDK7 CHMP2A CHMP4B CIAO2A CINP CIZ1 CKB CKS2 CLIC1 CLNS1A CMIP COG1 COG3 COPS5 COTL1 CPSF2 CPSF4 CRKL CTR9 CUL3 DAZAP2 DDX18 DDX24 DDX39A DDX5 DDX56 DHODH DLST DNTTIP2 DUS1L EID1 EIF1AD EIF3L EIF6 ELOA EMC1 ENSA ERGIC3 ESF1 FBXO11 FDFT1 FERMT3 FLII FSAF1 FTSJ3 FXYD5 G6PD GAB2 GABARAP GEMIN6 GHITM GINS4 GMPS GNB1 GNL2 GNL3 GNPTAB GPN2 GRWD1 GTPBP2 GYPA H1-2 H3-3B HARS1 HBA1 HBA2 HBG2 HDGF HEATR1 HK1 HMGB2 HMGN1 HNRNPA2B1 HNRNPK HP1BP3 HSP90B1 HSPA5 HYOU1 IER2 IFNA13 IFRD1 IGF2R IL7R INSIG1 INTS8 JUP KHSRP KLF1 KPNA2 KRT18 LCP1 LDLR LDLRAP1 LEO1 LMNB1 LONP1 LYL1 LYSET LZTR1 MACROH2A1 MCM6 MDH2 MMS22L MRFAP1 MYBBP1A MYL6 MYLIP NAT10 NDUFAF5 NFYC NOC3L NOL10 NOL11 NOL12 NOL6 NONO NOP2 NOPCHAP1 NPC1 NRBP1 NUP133 NUP58 NUTM1 OCM OGDH PAK1IP1 PARK7 PARP1 PDCD11 PDIA4 PDRG1 PEDS1 PES1 PFDN2 PHB2 PHF19 PLBD2 PLP2 POLD1 POLD3 POLR1C POLR2C POLR2D POLR2E POLR2G POLR2K PPAN PPDPF PPIB PPIF PPP1R14B PREB PRIM1 PRPF19 PRRC2A PSAP PSMC3 PSMC4 PSMC6 PSMD3 PSME2 PTGES3 PTP4A1 PTPN1 R3HDM1 RAB7A RAD51C RAE1 RBM12 RBM28 RBM33 RBM39 RBX1 RFC2 RFC5 RMP64 RNASEK RNASET2 RNGTT RPF1 RPL19 RPL23A RPL26 RPL30 RPL37 RPL39 RPS11 RPS16 RPS27A RPS29 RPS4X RRM1 RRP12 RTF1 RUVBL1 SCAF8 SEH1L SF3A2 SFPQ SLC25A3 SLC7A6OS SLIRP SMARCE1 SMC1A SMN1 SMN2 SMNDC1 SOD1 SOS1 SPCS2 SRPRA STAR STX18 TAF1A TAGLN2 TALDO1 TFDP2 TICRR TLE5 TMCO1 TMEM14B TMEM14C TMEM59 TMSB10 TMUB1 TMX2 TPI1 TRAPPC8 TRIM28 TXNIP TXNL4A TYK2 TYMS UBA3 UBAC1 UBE2D3 UBE2V1 UQCR11 USP5 UTP11 UTP4 VPS18 VPS33A VPS4A VPS54 WDR55 WDR83OS XRCC5 YIF1B YWHAE
Column: elife-86194-fig1-figsupp1-data1.txt--gene

Paper: PMC11666243
